Source: Rummagene, which extracts columns of genes from supplementary tables. Genes are given as human symbols even where the study used another organism, and not in the table's order.

Genes (14): BACH2, CENPW, COBL, CTLA4, GLIS3, IFIH1, IL10, IL2, IL7R, PTPN22, RGS1, SKAP2, TAGAP, TNFAIP3
Column: archdischild-2022-324270supp001.pdf-0-Gene_Allele_Haplotype

Genes (16): CD226, CD69, CLEC16A, CTSH, ERBB3, GAB3, IL27, INS, ORMDL3, PRKCQ, PRKD2, PTPN2, SH2B3, SIRPG, TLR8, ZFP36L1
Column: archdischild-2022-324270supp001.pdf-1-IL2RA

Paper: PMC9763160
